Paper: PMC6421309
Source: Rummagene, which extracts columns of genes from supplementary tables. Genes are given as human symbols even where the study used another organism, and not in the table's order.

Column: Table_5.XLSX-RA_PMA_vs_SLE_PMA-Supplementary_Table_5_ANOVA_of_RA_and_SLE_neutrophil_NETs_stimulated_with_PMA_and_A23187_p_0_05_peptides_2
Caption: experimental conditions (ANOVA p < 0.05) is shown in Figures 6A,B and detailed in **Supplementary Table 5**  Click here for additional data file
Genes (5): MPO, TYMP, RNASE2, SERPINB1, ID1

Column: Table_5.XLSX-RA_A23187_vs_SLE_A23187-RA_A23187_vs_SLE_A23187_fold_change_1_2
Caption: experimental conditions (ANOVA p < 0.05) is shown in Figures 6A,B and detailed in **Supplementary Table 5**  Click here for additional data file
Genes (20): RHOA, LCN2, HMGB2, H2BC18, COPA, ID1, MMP8, H4C1, CXCL8, CYRIB, H2BC11, PGLYRP1, CAPG, CAMP, LAP3, UGP2, H1-0, CRISP3, CORO1C, HNRNPCL4

Column: Table_5.XLSX-SLE_PMA_vs_SLE_A23187-SLE_PMA_vs_SLE_A23187_fold_change_2
Caption: experimental conditions (ANOVA p < 0.05) is shown in Figures 6A,B and detailed in **Supplementary Table 5**  Click here for additional data file
Genes (83): HNRNPK, MARCKS, OLFM4, WARS1, ENO1, CAMP, DOCK2, CRISP3, CSTA, ID1, SERPINB1, CAPN1, SH3BGRL3, PTMA, LMNB1, YWHAQ, P4HB, TUBB4B, CFP, EZR, ANXA7, LCN2, RAB5B, MSN, TMSB4X, PLBD1, DYSF, CTSG, CPNE3, APOBR, FKBP1A, ANXA1, GRN, MACROH2A1, ANP32A, CHIT1, CPNE2, LRRFIP1, CBX3, SULT1A3, HNRNPA1, H1-5, NHERF1, CCT6A, TMA7, ANXA6, PADI4, TPI1, AZU1, H3-3A, STMN1, HSPA5, ATP6V1A, ANXA4, H1-4, H1-0, HMGN1, VCP, PRTN3, MNDA, TMSB10, SH3BGRL, CXCL8, PARK7, TUBA1A, ANXA11, RETN, RAB10, FLOT2, H3C1, SUB1, CALM1, PTX3, ARHGDIB, CLIC1, PYCARD, MMP8, H1-10, HCLS1, ANXA5, DBNL, NUCLEOLIN, HDGF

Column: Table_5.XLSX-RA_PMA_vs_RA_A23187-RA_PMA_vs_RA_A23187_fold_change_2
Caption: experimental conditions (ANOVA p < 0.05) is shown in Figures 6A,B and detailed in **Supplementary Table 5**  Click here for additional data file
Genes (77): OLFM4, ANP32A, MMP9, CALM1, SH3BGRL3, YWHAH, ATP6V1A, CAPN1, H1-5, H1-10, PRDX6, CPNE3, H1-4, PTMA, PSMC3, VCP, LCN2, H3-3A, MMP8, STMN1, CAMP, CLIC1, SPTBN1, GRN, H1-0, HNRNPK, ANXA7, H3C1, CHIT1, UGP2, TMA7, MNDA, ANXA1, GNB1, RAB10, LRRFIP1, SEPTIN7, ANXA4, SERPINB1, EZR, HNRNPU, H3C15, HPRT1, GCA, BPI, FLOT2, RETN, DOCK2, PGLYRP1, HMGN1, CPNE2, CRISP3, TUBB4B, SH3BGRL, P4HB, SUB1, TMSB4X, AZU1, MACROH2A1, AK2, CCT5, FKBP1A, CCT8, HSPA5, CCT6A, PTX3, SFPQ, DYSF, UBE2L3, ANXA5, ACTR1A, CXCL8, ANXA6, S100A4, CSTA, PLBD1, ID1

Column: Table_4.XLSX-Sheet1-Supplementary_Table_4_Full_list_of_proteins_identified_in_neutrophil_NETs_from_patients_with_RA_and_SLE_stimulated_with_PMA_and_A23187_peptides_1_n_480
Caption: response to PMA and A23187 identified 480 proteins (Figure 6A, n ≥ 1 peptide, **Supplementary Table 4**)  Click here for additional data file
Genes (475): H1-10, CHI3L1, ACTN1, RNASE2, RAN, ATP6V1G1, SNRPB, CD177, H2BC11, CAPNS1, RAB21, LDHA, TPM3, DEFA1, CEACAM8, ACTR1A, KLHL35, IQGAP1, VCP, DOCK2, SETSIP, EFHD2, ALYREF, ARHGEF1, WARS1, FLII, PSMC3, RPS6, PCMT1, LGALS3, ADGRG3, TXNL1, PGM1, PGLYRP1, APBB1IP, SH3BGRL3, KPNB1, HP1BP3, GNAI2, STK10, MYLK2, NUMA1, CAT, CAPZA1, MARCKS, FLOT1, PRDX5, S100P, PDIA4, ARHGDIB, ATP6V1E1, STAT1, ATP6V1A, PDIA3, HNRNPCL4, ROCK1, RPL29, PSMA3, CCT3, CTSZ, ACLY, CAPZA2, SRP9, CTSS, PYGL, RPS10, CHIT1, H2AZ1, ITGB2, PLIN3, NAPRT, VIM, LDHB, PGAM1, PSMA2, ARPC1B, PKM, ENO1, RBM39, PSMA1, XRCC6, PSMB4, APEX1, PRTN3, AZU1, CR1, MMP9, PPP2R1A, G6PD, PNP, HNRNPH1, XRCC5, H1-0, H3C1, ARPC4, YWHAE, ACTR2, CCT8, SPTAN1, PADI4, HSP90AA1, SRP68, NANS, HNRNPU, SEPTIN6, DHFR2, STAT5A, NAMPT, CRLF3, NAGK, ARHGAP1, HSPA1A, CANX, H1-5, CLC, MNDA, IFI16, HDHD2, PGK1, SLC2A14, PTPRC, PSMA6, LAP3, S100A8, VAT1, CNDP2, PRDX6, LIG4, HNRNPL, HSPA8, FLG2, CCT2, PLBD1, GDI2, PSMB9, NUCLEOLIN, HMGB2, TUBB4B, DNM2, TNFAIP8, TBCA, MDH1, MPO, VAMP8, ANXA7, SIGLEC14, RALA, SNRPD3, CORO1C, CPNE2, LTA4H, PRPS2, ANXA4, SF3B4, EIF5A, PTMA, CORO7, PSME2, ARPC3, GAPDH, MYH9, HNRNPM, STIP1, ADSS2, RHOA, GRN, COPA, HRNR, PYCARD, HNRNPK, S100A12, HLA-B, HNRNPAB, VPS35, NME2, TXNRD1, ALDOC, LRRFIP1, YWHAZ, PSMA4, EIF4B, ANXA1, NCF4, APOBR, PAFAH1B1, BLVRA, HSPA4, TMSB10, FMNL1, PEBP1, PPP1R12A, NUCKS1, PIAS4, BPI, GCA, RAB5B, CSTA, DYSF, NHERF1, ICAM5, RAC2, RAB1B, CNN2, GLYR1, PRDX2, SIRPB1, YWHAB, CSTB, GSR, UBE2N, ACTR3, PGD, COTL1, ERP29, CAST, CAP1, GNB1, LBR, MYO18A, EHD1, NAP1L4, VASP, ITGAM, ATP6V1B2, EIF4H, ALOX5AP, CDC37, CDC42, PADI2, UBA1, RBMXL1, H2AC20, SKAP2, OSTF1, CFL1, S100A9, GLO1, FAM107B, H3C15, ANP32A, YBX1, ARPC5, APAF1, SULT1A3, CPPED1, HMGA1, HNRNPR, H3-3A, MMP8, SEPTIN9, PFN1, EIF3B, SEPTIN7, PSMD12, MVP, H4C1, TBC1D8B, HNRNPH3, CYCS, PTPN6, SH3BGRL, ARL8B, ALOX5, FKBP1A, PSMA5, KCTD1, CTSG, BASP1, STXBP2, GBE1, HCLS1, CLTC, IDH1, TMSB4X, CPNE3, STOM, TLN1, GABARAPL1, VNN1, P4HB, H2BC18, ANXA5, MYL6, FCN1, MSN, ACTC1, CBX3, PRSS3, RPS28, GSTP1, S100A11, CPN1, CCT6A, SERPINB1, RHOG, PRKAR1A, GSTO1, GMFG, SPTBN1, UGP2, CALM1, PA2G4, CAPG, TUBA1A, PCBP1, SRP14, PSMB6, STX7, IST1, CPNE1, MTAP, PSAP, TMA7, CAPZB, AMPD3, ANXA11, EEF2, SLC35A5, PSMD2, DBNL, CBLB, RNASE3, S100A6, DDX3X, SNRPD1, YWHAQ, FERMT3, YWHAH, GLRX, GYG1, CAPN1, HNRNPA2B1, CLIC1, S100A4, FABP5, RAB11FIP1, RETN, STMN1, TBR1, ARHGDIA, OLFM4, ARCN1, ANXA3, CDA, FCGR3A, PCBP3, RNPEP, LSP1, PRKCSH, RPS27A, CYBB, CRISP3, SNRPB2, PPP2CA, LTF, SFPQ, LMNB1, WASF3, ARHGAP25, SNRPD2, PDXK, PLEK, ELANE, SERPINB10, KPRP, ILF2, ARG1, EZR, DCD, ZYX, BAX, PTX3, DERA, CCT5, CAMP, PSMA7, HPRT1, ANXA6, CALR, FLOT2, ADISSP, ARHGAP45, SERBP1, NPC2, LMNB2, UBE2L3, HSP90AB1, PSME1, LASP1, PGM2, PSMB1, MTPN, CCT4, H2AC21, MYL12B, PRSS57, BIN2, SUB1, TPI1, MDH2, PRDX1, TXN, PARK7, MYO1F, TUBA4A, ICAM3, NONO, AK2, OXSR1, DLD, CCT7, RAP1B, ACTN4, PRAM1, RNH1, CXCL8, HMGN2, CYRIB, RAB10, ID1, EIF4A2, HSPA5, FLNA, PAK2, MON1B, GRB2, HNRNPA1, NCF2, WDR1, SUMO4, MACROH2A1, RAB27A, ARF5, RAB11B, VNN2, SMC3, PTBP2, BCAP31, NRAS, LSM7, EWSR1, HNRNPD, PLS3, ALDOA, HMGB1, CD101, HK3, TYMP, PPIA, HMGN1, CORO1A, THEMIS2, PPIB, SMCHD1, NPM1, LILRA3, EEF1B2, RCSD1, AHCY, FBP1, HDGF, LCN2, TUBB, TALDO1, H2AC25, FOLR2, TKT, ARPC2, RAB7A, NADK, GPI, B2M, H1-4, PSMB8, RPN1

Column: Table_3.XLSX-n_97_p_0_05-Table_1_T-Test_of_healthy_control_neutrophil_NETs_stimulated_with_PMA_or_A23187_p_0_05_fold_change_2_peptides_2_n_97
Caption: were higher in PMA-stimulated NETs and 77 were higher in A23187-stimulated NETs (Figures 3A,B, **Supplementary Table 3**)  Click here for additional data file
Genes (95): PGM1, TALDO1, CRISP3, ALDOC, CAP1, RAP1B, ANXA6, MNDA, YWHAE, CLC, ALDOA, APMAP, VASP, CEACAM1, ARHGDIB, ANXA11, MMP8, GAPDH, CYRIB, PGLYRP1, YWHAQ, VCP, MMP9, AZU1, YWHAZ, ID1, S100A6, ALOX5AP, PFN1, PGD, PLBD1, CYP4F3, LDHA, YWHAB, PARK7, HSPA8, CTSG, H2AC21, TPM3, COTL1, SERPINB10, LCN2, ITGB2, S100A11, SH3BGRL, TPI1, CSTA, ARPC5, BASP1, CAMP, LCP1, LTA4H, TUBB, LBR, S100P, CALM1, GSTO1, CORO1A, TKT, GPI, H1-0, RETN, SH3BGRL3, NAMPT, ELANE, HMGB2, ENO1, ANXA1, WDR1, MSN, PEBP1, MVP, RPS27A, FKBP1A, BPI, TLN1, PRDX6, MYL6, HSPA1A, H3C1, CLIC1, SERPINB1, PGK1, PNP, PRDX5, ANXA7, PADI4, H1-5, ATP2A3, CAPG, PPIA, VIM, H1-4, CAT, LDHB

Column: Table_3.XLSX-n_47_p_0_01-Supplementary_Table_3_T-Test_of_healthy_control_neutrophil_NETs_stimulated_with_PMA_and_A23187_p_0_01_fold_change_2_peptides_2_n_47
Caption: were higher in PMA-stimulated NETs and 77 were higher in A23187-stimulated NETs (Figures 3A,B, **Supplementary Table 3**)  Click here for additional data file
Genes (46): LBR, PPIA, SERPINB1, GAPDH, PRDX6, MSN, ANXA6, HMGB2, MMP8, ALOX5AP, LDHA, H1-4, ID1, ENO1, LTA4H, TPI1, TALDO1, APMAP, SH3BGRL, CEACAM1, CALM1, SH3BGRL3, H1-5, CRISP3, MVP, CYRIB, PARK7, CAP1, S100P, CLIC1, H1-0, LCN2, LDHB, RPS27A, RETN, CYP4F3, PGLYRP1, AZU1, ALDOA, FKBP1A, TPM3, PGK1, CAPG, GSTO1, CSTA, ANXA7

Column: Table_2.XLSX-Sheet1-Supplementary_Table_2_Full_list_of_proteins_identified_in_healthy_control_neutrophil_NETs_stimulated_with_PMA_and_A23187_peptides_1_n_272
Caption: results to include proteins with n ≥ 2 peptides decreased this number to 197 (**Supplementary Table 2**)  Click here for additional data file
Genes (270): SLC2A14, ARF3, CLC, C5AR1, PRSS57, GNAI2, B2M, CD47, LDHA, CPNE3, GNB1, ANXA11, PGLS, ATP2A3, GNB2, ARHGDIB, UBA1, VCP, DHRS7, PREX2, CYRIB, PARK7, DCD, CAT, PRDX6, MSN, FOLR3, S100P, CAPZB, CXCR2, LTF, ANXA4, APMAP, ENO1, S100A11, UBE2N, H2BC11, ASAH1, ELANE, SERPINB1, AHCY, HNRNPD, PGAM1, HDC, MUCL1, MYH9, PGM1, SUMO4, EFHD2, RAC2, CLIC1, RPN1, YWHAH, H3C1, H2AC21, ANXA6, ARL6IP5, ACTR3, STMN1, XRCC5, MPO, ALDOC, HSP90AB1, TSPO, CAMP, PADI2, OLFM4, TALDO1, RNH1, YWHAQ, SH3BGRL3, KCTD1, DDOST, CAP1, ANXA1, RTN1, CORO1A, ARPC1B, ACLY, RAP1B, BASP1, TOR1AIP1, PPIA, RPN2, ANXA3, RAB11B, LDHB, LBR, H1-4, BPI, IFITM3, VCL, NME1, TUBB, VASP, PNP, SLC35A5, CALM1, STOM, HK3, LCN2, ACTN4, KPNB1, CD177, PRTN3, TLN1, PTPN6, DYSF, VNN2, CANX, RAB5A, TPI1, CYBB, GCA, CNN2, CPNE1, MYL6, CRISP3, ARHGDIA, CAPZA2, TF, CPPED1, SERPINB10, HVCN1, TPM3, CYP4F3, RNASE2, GRN, SYNGR2, HMGB2, PRDX5, GPI, RAB10, MACROH2A1, SRP9, FLOT2, ITGB2, OSTF1, BAX, LIG4, CALR, GMFG, H2BC18, PGM2, LTA4H, ITGAM, GSTP1, PTX3, PLBD1, CFL1, ARPC3, FCGR3A, VAT1, S100A6, RETN, H1-0, DEFA1, PFN1, NPC2, TUBA4A, GLIPR2, YWHAB, ERCC2, G6PD, ARPC4, ARL8B, H3C15, EIF4A2, ALDOA, SRP14, CHI3L1, MGAM, RTN4, CYBA, PKM, COL1A1, CEACAM8, ALOX5, PYGL, EPX, ANXA7, FLNA, RNASE3, MTPN, CEACAM1, CDC42, HNRNPK, HSPA8, AMPD3, CD44, TXN, LYPLA1, MMP8, RHOA, NAMPT, AZU1, PGK1, H2AC11, FABP5, GLRX, MYL12B, TCP1, CAPZA1, GAPDH, IQGAP1, ARPC2, PGLYRP1, FLOT1, TKT, GRB2, RHOG, ANP32A, ALOX5AP, PGD, ID1, H2AC4, CAPG, MVP, ANXA5, FKBP1A, MDH1, PRCP, HSPA1A, ACSL1, NAPRT, H4C1, ACTR2, ICAM3, S100A8, BST1, LCP1, CTSG, SHROOM3, HSP90AA1, WDR1, RAN, RAB7A, CEACAM6, PTPRC, MNDA, YWHAZ, S100A12, CSTA, ARPC5, UGP2, YWHAE, S100A4, H2AZ1, GSTO1, COTL1, AKR1A1, NUP93, SH3BGRL, ACTN1, CLTC, RAB1B, PEBP1, P4HB, PADI4, CDA, MMP9, VIM, SFPQ, ADSS2, H1-5, FERMT3, MIF, SUB1, RPS27A, S100A9

Column: Table_1.XLSX-Sheet1-Unnamed_1
Caption: serum to identify those proteins present in the culture media (n = 243 proteins, **Supplementary Table 1**)  Click here for additional data file
Genes (170): SELENOP, PF4, DST, C5, CRP, PLG, MYBPC3, SPAG17, SERPINA10, PROS1, AHSG, ZC3H4, C1QC, CFI, DUSP8, LRG1, CPN2, CFHR5, C6, ITIH2, ECM1, ZNF550, C1QB, ORM1, HP, IGLL5, LBP, LPA, CCDC78, C8B, HBB, CACHD1, APOH, ARR3, SHROOM3, ADARB1, APOL1, GRAMD2A, FGG, PGLYRP2, IGFALS, AMBP, F13B, HRG, APOC2, BTD, CFP, ITIH3, IGFBP6, C8G, LYZ, CCSER1, AGT, SERPIND1, APOD, TF, TGFBI, APOC1, CNOT3, KCTD4, CLEC3B, APOA2, C1S, FGA, PLTP, GPX3, C4BPA, SAA4, EPB41L2, SERPINA3, C1RL, QSOX1, IGFBP2, C1R, CFH, C4A, CFHR1, C2, SHBG, CFHR2, C4B, ZNF317, XAB2, SAA1, ITIH4, PLD5, APOF, CLU, APOA1, APOA4, SERPINA7, PROC, APCS, NIPAL3, C4BPB, HPR, VTN, F2, SERPINA4, HABP2, FN1, HPX, C1QA, KLKB1, C3, ITIH1, ALB, CP, SERPINA1, RBP4, EFEMP1, A1BG, CFD, APOM, HBA1, PPP1R9B, CD5L, LUM, F11, PRKG2, ACTB, CA6, ABCA1, MATN2, GSN, LCP1, PON1, APOC3, F5, A2M, IGFBP3, PPBP, CEP290, C9, HGFAC, PISD, SERPING1, ID1, RBMS1, FETUB, TTR, SERPINC1, ORM2, LAMA4, MST1, SERPINF1, F12, GC, CST3, FBLN1, CFB, AFM, TAGLN2, KRT1, SERPINF2, IGLL1, SPAG9, IGF2, VCL, F10, APOE, SPAG5, C8A, CFHR3, JCHAIN, SHANK1, C7, SERPINA6, APOB, KNG1
